Paper: PMC8671703
Gene lists read by software from the paper's tables and supplementary files (Rummagene). Names were converted to human gene symbols, whatever the organism studied; row order is not kept.

Column: Table_1.docx-0-Common_genes
Caption: from 18 B-cell lymphoma patients. The characteristics of these 18 patients are presented in **Supplementary Table 3**  Characteristics of subgroup patients with paired baseline and post-treatment samples (N=18)  Click here for additional data file
Genes (9): MYD88, BCL2, CREBBP, KMT2D, PIM1, CD79B, TP53, ATM, B2M
